Paper: PMC12002939
Gene lists read by software from the paper's tables and supplementary files (Rummagene). Names were converted to human gene symbols, whatever the organism studied; row order is not kept.

Column: mmc2.xlsx-Supplementary_Table_10-10_INR-IR_DEGs_based_on_three_different_methods
Genes (108): CEBPD GNLY HLA-DRB1 GIMAP5 NDFIP1 RPS6 DUSP1 HLA-DPA1 S100A6 TCF7 RPS16 NELL2 RPL10A RPL13A MAP3K8 PLEK ZEB2 AQP3 CST7 KLRD1 IL7R PRDM1 ACTN4 RPS5 IRF1 MATK CCR7 RPS12 ARL4C CCL4 ITGB2 RPL9 NFKBIA SPON2 NKG7 LTB HLA-C S100A8 FLT3LG RPL32 CD79A RPL13 SRGN CCL5 GZMB ACTN1 LDHB JCHAIN RBM38 CAMK4 FLNA CD74 ZFP36 HLA-DRA RCAN3 HBB RPS26 JUND IL6ST MYOM2 ABHD17A TSHZ2 RPS2 MAL SARAF TMEM123 DUSP2 CLIC3 MYC FGFBP2 SYTL3 RGS10 CD27 SELL TRABD2A EEF1B2 TNFAIP3 PABPC1 LDLRAP1 LYST NPM1 EEF1G APOO GIMAP7 TPT1 CD8B CD8A NOSIP TSC22D3 KLF6 PRF1 TGFB1 RUNX3 CMC1 HLA-DQA1 LEF1 RPS3A HLA-DPB1 RPS20 PIK3IP1 PDE3B S100A4 GZMH RPS13 EFHD2 EIF3E METRNL CD81

Column: mmc2.xlsx-Supplementary_Table_10-Unnamed_1
Genes (51): MMP28 KLK14 SARDH ACVR1C ANKRD55 EDAR DMRTC1B CD40LG SLC22A17 FBLN7 C14orf132 MAL LRRN3 TMEM45B CRB3 PLCL1 CCR7 KRT18 LAMC3 EPHA1 ALS2CL SORCS3 SSTR3 CIART NOG TMEM132E HKDC1 GAL3ST4 TMEM272 NAP1L3 HYKK PRRT1 ANKRD18A AK5 SLC22A23 FAM184A ADTRP RBM11 TCEA3 TSHZ2 LEF1 TNFRSF9 SMARCA1 KCNH2 GCK RNF175 TNK1 LYPD3 LRP6 GP5 EPHX2

Column: mmc2.xlsx-Supplementary_Table_10-Unnamed_2
Genes (75): SELL CD27 TMEM123 ZEB2 ABLIM1 PRKCA AKNA IL6ST PTMS OXNAD1 SERINC5 LTB LYAR ACTN1 NELL2 ITGB2 CAMK4 CCR7 MYBL1 HLA-C PARP8 RPL11 BHLHE40 C12orf75 TCF7 EEF1A1 ACTN4 EIF3E IRF1 MYO1F RPS3A SUSD3 SH3YL1 LDHB RPL5 HERPUD1 CD4 MYC RPL10 LAG3 RPS12 EEF1B2 RPS25 RCAN3 RPS5 IL7R RPS14 NOSIP RPL22 LYST MAL RGS10 NDFIP1 SATB1 GTF3C1 PATL2 RPL32 TRABD2A RGCC RPL19 RPS6 SARAF ITGA4 AQP3 RPS13 PIK3IP1 TRAT1 LDLRAP1 FLT3LG TSHZ2 LEF1 NPM1 MATK RPLP1 RPL18
